Paper: PMC8859174
Gene lists read by software from the paper's tables and supplementary files (Rummagene). Names were converted to human gene symbols, whatever the organism studied; row order is not kept.

Column: DataSheet_1.docx-1-Antibody
Caption: Antibodies and compensation beads used have been tabulated ( **Supplementary Tables 1**)  Click here for additional data file
Genes (6): CCR7, CD27, CD4, FAS, CD8A, PECAM1
